Paper: PMC7925689 (part 2 of 7)
Source: Rummagene, which extracts columns of genes from supplementary tables. Genes are given as human symbols even where the study used another organism, and not in the table's order.

Column: 41467_2021_21687_MOESM8_ESM.xlsx-A_HCT116-Unnamed_9
Caption: response and subsequent changes in steady-state mRNA levels at 24 h hypoxia (Supplementary Data **5**)  Supplementary Data 5
Genes (1979): A1BG, AADAC, AASDH, ABCA1, ABCA2, ABCA3, ABCA5, ABCB6, ABCC3, ABCG1, ABHD4, ABL2, ABTB1, ABTB3, ACAA2, ACADVL, ACAP1, ACBD3, ACBD4, ACHE, ACRBP, ACSS2, ACTA1, ACTA2, ACTG1, ACVR1C, ACVR2B, ADAM8, ADAMTS13, ADAMTS16, ADAMTSL4, ADCY6, ADGRB1, ADGRF1, ADGRG6, ADM, ADM2, ADPRM, AFAP1L1, AFF4, AFMID, AGAP1, AGER, AGPAT4, AGRN, AHDC1, AHNAK, AHNAK2, AJUBA, AK4, AK7, AKAP10, AKAP12, AKAP13, AKAP8L, AKR1C1, ALCAM, ALDH2, ALDH3B1, ALDH8A1, ALDOA, ALDOC, ALKBH5, ALOX12B, ALOX5, ALOXE3, ALPK1, ALS2CL, AMN, AMOT, AMOTL2, AMPD3, AMT, ANGPTL4, ANKRA2, ANKRD12, ANKRD22, ANKRD24, ANKRD33B, ANKRD37, ANKRD9, ANKZF1, ANO6, ANO8, ANO9, ANTXR2, ANXA2, AOC2, AP1G2, AP1S3, APAF1, APBB2, APBB3, APOBEC3D, APOBEC3F, APOLD1, APP, ARB2A, AREG, ARFGAP3, ARFGEF3, ARHGAP24, ARHGAP29, ARHGAP31, ARHGAP33, ARHGAP42, ARHGAP45, ARHGAP5, ARHGEF17, ARHGEF3, ARHGEF37, ARID3A, ARID3B, ARID5A, ARK2C, ARK2N, ARL4C, ARL5B, ARLN, ARNT, ARRDC3, ARSJ, ARTN, ASAP1, ASAP2, ASH1L, ASIC3, ASIC4, ASPH, ATAT1, ATF2, ATF3, ATF7, ATG12, ATG2A, ATG9B, ATOSA, ATOSB, ATP11A, ATP11B, ATP2B4, ATP6V0A1, ATP6V0A4, ATP6V1C2, ATP7A, ATP8B3, ATRN, ATXN1, ATXN3, ATXN7, ATXN7L1, ATXN7L3B, AUH, AURKC, AVPI1, AXL, B3GNT4, BACH1, BACH2, BAIAP2L1, BAIAP2L2, BAIAP3, BANP, BAZ2A, BAZ2B, BBC3, BBS10, BBX, BCAM, BCAR3, BCKDHA, BCKDK, BCL10, BCL11B, BCL2L1, BCL3, BCL6, BCO2, BEGAIN, BFSP1, BHLHE40, BHLHE41, BICRAL, BIRC2, BIRC3, BLACAT1, BLTP1, BLVRB, BMERB1, BMF, BMP1, BMPR2, BNIP3, BNIP3L, BNIPL, BOC, BRAF, BRSK1, BRWD1, BRWD3, BSPRY, BTAF1, BTBD2, BTBD8, BTG1, BTG2, BTN3A1, C11orf68, C11orf71, C14orf132, C1GALT1, C1QTNF12, C1QTNF6, C1orf116, C1orf226, C1orf56, C2orf15, C2orf72, C2orf81, C5AR1, C8orf58, CA11, CA12, CA8, CA9, CACNA1A, CACNA1G, CACNA1H, CACNA1I, CACNB3, CACNB4, CALCOCO1, CAMK1D, CAMK2D, CAMK2N1, CAMLG, CANX, CAPN12, CAPRIN2, CASKIN1, CASP9, CAST, CASTOR1, CASZ1, CAV1, CAV2, CBFA2T2, CBLB, CBX5, CC2D1A, CCDC110, CCDC112, CCDC120, CCDC146, CCDC159, CCDC183, CCDC191, CCDC28A, CCDC62, CCDC88B, CCN1, CCN2, CCNG2, CCNI, CCNP, CCR10, CCSAP, CCSER1, CD109, CD164L2, CD44, CD55, CD59, CD68, CD72, CD9, CDA, CDC25B, CDC42BPG, CDCP1, CDH1, CDH3, CDK19, CDK5RAP3, CDK6, CDKL5, CDKN1A, CDKN1B, CDKN1C, CDKN2B, CDKN2D, CECR2, CEL, CELF1, CELF5, CELSR3, CEP250, CEP350, CEP44, CEP89, CFAP20DC, CFAP251, CFAP65, CFAP96, CGN, CHD2, CHD3, CHRM4, CHST15, CIB1, CIC, CILK1, CIMAP1B, CITED2, CLASP1, CLCF1, CLCN6, CLDN4, CLDN7, CLDN9, CLEC4A, CLIC3, CLIP2, CLIP3, CLIP4, CLK1, CLK2, CLK3, CLMN, CMBL, CMIP, CNFN, CNN3, CNNM2, CNOT6L, CNTN1, CNTNAP1, CNTNAP3, CNTRL, COL11A2, COL13A1, COL1A1, COL27A1, COL4A3, COL4A4, COL7A1, COPA, CORIN, CORO2A, COX6B2, CPA4, CPEB3, CPED1, CPNE1, CPS1, CRABP2, CREB3L2, CREBRF, CREG2, CRELD1, CRIM1, CRIP2, CRKL, CRY2, CRYBB3, CRYBG3, CSPG5, CSRNP1, CSRP2, CST6, CTDSP2, CTF1, CTIF, CTNNA1, CTSB, CTSK, CUL4B, CUL7, CXCL8, CXCR4, CXXC5, CYP11A1, CYP2D7, CYP2R1, CYP4F11, CYP4F12, CYTH2, CYTH4, DAB2, DACT1, DARS1, DBP, DCBLD1, DCLK1, DCP1A, DCP2, DCST2, DDB2, DDIT3, DDIT4, DDIT4L, DDR1, DDR2, DDX50, DEGS2, DENND1A, DENND3, DENND6B, DEPP1, DEPTOR, DGKA, DGKD, DHDH, DHRS13, DHRS2, DHRS3, DHX32, DHX40, DICER1, DIPK2A, DKKL1, DLEC1, DLG4, DLGAP4, DLK2, DLL1, DLX4, DMBT1, DMPK, DMTF1, DMXL1, DMXL2, DNAAF9, DNAH5, DNAH6, DNAJB2, DNAJB9, DNASE1, DNASE1L1, DNASE2B, DNER, DNHD1, DNMBP, DNTTIP1, DOC2A, DOCK3, DOCK6, DOK7, DORIP1, DOT1L, DPCD, DPP4, DPYSL2, DPYSL4, DRD1, DRD4, DSG2, DST, DTNA, DUSP1, DUSP16, DUSP4, DUSP5, DUSP6, DYM, DYNC2I1, DYNLRB1, DZIP3, EBF4, EDA, EDARADD, EDEM1, EDN1, EEF1A1, EEF1AKMT3, EEF1G, EEF2, EFEMP2, EFHC1, EFHD2, EFNA3, EFNA5, EGFR, EGLN1, EGLN3, EGR2, EGR3, EHBP1L1, EHD2, EIF2AK3, EIF4A2, EIF4E3, ELAPOR2, ELF3, ELK3, ELL, ELL2, ELMO3, ELMOD1, EML2, EML6, EMP1, ENO1, ENO2, ENO3, ENPP5, ENTPD2, ENTPD8, ENTREP1, EOLA1, EPAS1, EPG5, EPHA2, EPHB3, EPN2, EPOR, EPS8L1, ERBIN, EREG, ERICH2, ERMP1, ERN1, ERO1A, ERRFI1, ESCO1, ESPN, ESRP1, ESYT2, ETS1, EVA1B, EXPH5, EZH1, EZR, F10, F2R, F3, FA2H, FAM107B, FAM110C, FAM114A1, FAM117B, FAM162A, FAM168A, FAM193B, FAM216A, FAM220A, FAM234B, FAM3C, FAM89B, FAM8A1, FANK1, FAT4, FBLIM1, FBLN2, FBN1, FBN3, FBXL20, FBXL8, FBXO32, FBXO42, FBXO44, FBXO8, FCHO1, FCHO2, FCHSD1, FCN3, FEM1C, FGD6, FGF11, FGF17, FHIP1A, FHIP1B, FHL1, FHL2, FKBP10, FKBP11, FKBP14, FKBP15, FKBP8, FLNA, FLNB, FMNL2, FN1, FNBP1, FNDC11, FNDC3A, FNDC3B, FNIP1, FOS, FOSB, FOSL1, FOSL2, FOXD1, FOXH1, FOXJ2, FOXK1, FOXL1, FOXN3, FOXO3, FOXO4, FRAS1, FRK, FRMD3, FRMD4A, FRRS1, FRZB, FSCN2, FSTL3, FTL, FUCA1, FUT3, FXYD5, FYN, FZD3, GAB1, GAB2, GAB3, GABARAPL1, GABRE, GAD1, GADD45A, GADD45B, GAL3ST1, GAL3ST4, GALNT18, GALNT3, GALNT5, GALNT9, GAN, GANAB, GAPDH, GARRE1, GAS7, GBE1, GBP2, GBP3, GCAT, GCC2, GDA, GDF15, GDI1, GDPD3, GDPD5, GDPGP1, GEM, GGT1, GID4, GIPR, GJA3, GJB3, GJB4, GJB5, GKAP1, GLDN, GLG1, GLIS2, GLIS3, GLRX, GNA13, GNRH1, GOLGA1, GOLGA2, GOLGA5, GOLGA7B, GOLGA8A, GOLGA8B, GOLPH3L, GOLT1A, GPATCH2L, GPI, GPM6A, GPR137B, GPR146, GPR155, GPR160, GPR37L1, GPR87, GPRC5A, GPRC5C, GPRIN3, GRAMD1B, GRAMD1C, GRB7, GRID1, GRIN2C, GRIN2D, GRIN3B, GRK5, GSDMB, GSE1, GSK3B, GSN, GTPBP1, GUCY2D, GXYLT2, GYS1, H1-0, H2BC5, H6PD, HAPSTR1, HAS3, HBP1, HCFC1R1, HCN2, HDAC10, HDAC5, HDAC6, HEATR5B, HECA, HECTD4, HELB, HELZ, HELZ2, HERC3, HERC4, HERPUD1, HES1, HES7, HEXD, HILPDA, HINFP, HIVEP2, HIVEP3, HK1, HK2, HKDC1, HLA-A, HLA-B, HLA-E, HLA-G, HMBOX1, HMGA2, HMGCL, HOXA13, HOXA4, HOXB3, HOXB6, HOXB9, HOXD8, HPCA, HPCAL1, HRH1, HSF4, HSH2D, HSP90B1, HSPA5, HSPG2, HYAL3, ICAM1, ICAM5, IDS, IFFO2, IFT140, IFT70A, IGF1R, IGF2BP2, IGFBP3, IGFBP6, IGIP, IGSF1, IL10RB, IL11, IL17RC, IL17RD, IL17RE, IL18BP, IL1RAP, IL1RAPL1, IL6R, ILDR1, IMMP2L, ING1, ING4, INPP4B, INPP5F, INSIG1, INSIG2, INSR, INTS13, INTS3, INTS6L, INTU, IQCN, IQGAP3, IRF2, IRF2BP2, IRF6, IRF7, IRF9, IRS2, ISG20, ITCH, ITGA2, ITGA2B, ITGA3, ITGA5, ITGA6, ITGB4, ITGB8, ITPKC, IZUMO4, JAG1, JAK3, JARID2, JAZF1, JCAD, JMJD1C, JMJD6, JMY, JUNB, JUND, JUP, KANK3, KANTR, KAT6B, KATNAL1, KCMF1, KCND1, KCNIP2, KCNK1, KCNK3, KCNK6, KCNN1, KCNN3, KCNN4, KCP, KCTD11, KCTD16, KDM2A, KDM3A, KDM4B, KDM4C, KDM5A, KDM5B, KDM5C, KDM6A, KDM6B, KDM7A, KHNYN, KIAA0040, KIAA1217, KIAA1328, KIAA1671, KIAA1958, KIAA2013, KIF12, KIF17, KIF1B, KIF26B, KIRREL1, KIZ, KLC4, KLF11, KLF12, KLF3, KLF4, KLF6, KLF7, KLF9, KLHDC10, KLHL15, KLHL24, KLHL28, KLHL32, KLK14, KMT2A, KMT2C, KMT2E, KRT13, KRT15, KRT18, KRT19, KRT32, KRT7, KRT8, KRT80, KSR2, L1CAM, LAG3, LAMA3, LAMA5, LAMB1, LAMB2, LAMB3, LAMC1, LAMC2, LANCL3, LASP1, LASP1NB, LAT2, LATS2, LCAT, LCOR, LCORL, LDAF1, LDHA, LDHD, LDLR, LEMD1, LENG8, LEPR, LGALS1, LGALS8, LIF, LIFR, LIMA1, LIMCH1, LIMD1, LIMS2, LIPH, LIX1L, LMAN1, LMBR1L, LMBRD2, LMLN, LMNA, LMNTD2, LMO2, LMO7, LMTK3, LNPK, LNX1, LOC728743, LOXL2, LOXL4, LPCAT4, LPIN1, LPIN2, LPP, LRMDA, LRP1, LRP10, LRP2BP, LRRC27, LRRC56, LRRC75B, LRSAM1, LTBP2, LTBP3, LTBP4, LTK, LTN1, LURAP1L, LVRN, LYSMD3, LYST, LZTFL1, MACC1, MACF1, MACO1, MAFF, MAFK, MAGI1, MAMDC2, MAMDC4, MAML2, MAML3, MAN1B1, MANBA, MAP1B, MAP1LC3B, MAP2, MAP2K1, MAP2K5, MAP3K1, MAP3K14, MAP3K15, MAP3K2, MAP3K8, MAPK15, MAPK7, MAPK8IP3, MAPRE3, MAPT, MARCKS, MARF1, MARVELD1, MAST1, MAST3, MATCAP1, MB21D2, MBD5, MBD6, MBNL2, MBP, MBTD1, MCC, MCL1, MCTP2, MDGA1, MEAK7, MED13L, MED15, MEF2C, MEF2D, MEGF6, MERTK, METTL25B, METTL26, MFGE8, MFNG, MGA, MGAM, MGLL, MICAL2, MID2, MIDEAS, MIDN, MIGA1, MIMS1, MINDY2, MINK1, MISP, MKLN1, MKNK2, MKRN1, MLH3, MLLT3, MLPH, MMEL1, MMP24OS, MMP28, MMRN2, MMS19, MNMIP1, MNT, MOB1B, MOB3A, MORC2, MORC3, MOSMO, MPI, MPRIP, MPZL2, MR1, MRC2, MSANTD3, MSL1, MSL2, MSLN, MSS51, MST1, MST1R, MT1X, MTFR1L, MTHFR, MTMR11, MTMR3, MTUS1, MUC1, MUC12, MUC3A, MXD1, MXD4, MXI1, MXRA7, MYADM, MYC, MYEOV, MYH9, MYO10, MYO15A, MYO1E, MYO9A, MYOF, MYOM1, MYOM3, MYSM1, MZF1, NAB1, NAB2, NABP1, NADSYN1, NAMPT, NAPB, NAPSA, NARF, NAT16, NBAS, NBEA, NBEAL1, NBR1, NCKIPSD, NCOA3, NCOR2, NCR3LG1, NDE1, NDNF, NDRG1, NEBL, NEDD4L, NEDD9, NEIL1, NEK6, NEMP1, NEURL1, NF1, NFAT5, NFATC2, NFATC4, NFIB, NFIL3, NFKB2, NFKBIL1, NGEF, NGLY1, NHS, NIBAN2, NICN1, NIPA1, NIPAL3, NKPD1, NKX3-2, NLGN2, NLGN3, NLRP1, NMB, NME9, NOB1, NOCT, NOD2, NOG, NOL3, NOL4L, NOS1AP, NOTCH3, NOVA2, NOXA1, NPAS2, NPC1, NPEPPS, NPHS1, NPR2, NPR3, NR1D1, NR2F1, NR2F2, NR3C1, NR3C2, NR4A1, NR4A2, NR4A3, NR6A1, NRBP2, NREP, NRP1, NT5E, NTF4, NTN5, NUAK1, NUDT13, NUDT22, NYAP1, ODAD1, OFD1, OGT, OLFM2, OLFML2A, OPHN1, OPTN, ORAI3, OSBPL10, OSBPL7, OSER1, OSGIN1, OSMR, OTUB2, OTUD1, OTUD3, OXSM, OXSR1, P4HA1, P4HA2, P4HB, PABPC1, PABPC3, PAG1, PAIP2B, PALS1, PAM, PAN2, PANX2, PAPSS2, PAQR5, PAQR7, PARD3, PARD6B, PARP16, PATJ, PBXIP1, PC, PCBP3, PCED1A, PCED1B, PCMTD1, PCOLCE, PCOLCE2, PCSK4, PCSK5, PDCD4, PDCD6IP, PDE11A, PDE7B, PDE9A, PDGFA, PDGFB, PDGFC, PDK1, PDK3, PDK4, PDLIM1, PDLIM2, PEAK1, PEAR1, PELI2, PER1, PER2, PERP, PEX11A, PEX6, PFKFB3, PFKFB4, PFKL, PFKP, PGAM1, PGAM2, PGAP1, PGGHG, PGK1, PGM1, PGM2L1, PGPEP1, PHC1, PHC2, PHC3, PHF1, PHF20, PHF21A, PHF3, PHLDA1, PHLPP1, PHPT1, PHYKPL, PIGA, PIGV, PIK3CD, PIM1, PIM2, PINK1, PIP5KL1, PITPNC1, PITPNM2, PJA2, PKD1, PKD1L2, PKM, PLA2G6, PLAG1, PLAU, PLAUR, PLCB1, PLCB4, PLCD1, PLCXD2, PLEKHA2, PLEKHA8, PLEKHG1, PLEKHG5, PLEKHH1, PLEKHH2, PLEKHM3, PLIN1, PLIN2, PLIN3, PLIN4, PLIN5, PLK2, PLK3, PLOD1, PLOD2, PLS3, PLSCR1, PLSCR4, PLXDC1, PLXNA3, PLXNB3, PMEPA1, PML, PMS2, PNISR, PNMA2, PNPLA7, PNRC1, POFUT2, POFUT4, POLD4, POLI, PORCN, POTEE, POTEF, POU2F1, POU6F1, PPARG, PPFIBP1, PPIL3, PPL, PPM1K, PPP1R12B, PPP1R13L, PPP1R15A, PPP1R3B, PPP1R3E, PPP2R5B, PPP3CC, PRAG1, PRAM1, PRDM1, PRDM10, PRICKLE1, PRICKLE3, PRICKLE4, PRKAA2, PRKAB2, PRKAG2, PRKAR1B, PRKCA, PRKCE, PRKCH, PRKD3, PRKG2, PROM1, PROSER2, PRPH, PRRG1, PRRT1, PRRT2, PRSS16, PRSS22, PRSS53, PRSS8, PRTN3, PRX, PSAP, PSD2, PSD3, PSORS1C1, PTCH1, PTCHD4, PTGER1, PTGS1, PTK2B, PTK6, PTPN14, PTPRE, PTPRH, PTPRM, PTPRR, PTPRU, PXDC1, PXN, PYROXD2, PYY, QKI, QPCTL, QSOX1, R3HDM2, RAB11FIP4, RAB11FIP5, RAB20, RAB3A, RAB3D, RAB40C, RAB5B, RAB6A, RAB6B, RAC2, RALGAPA1, RALGAPA2, RALGDS, RALGPS2, RAP2A, RAP2B, RAPGEF3, RAPGEF4, RARA, RASD2, RASSF2, RASSF7, RBFOX2, RBM15, RBM33, RBM43, RBM44, RBM46, RBMS2, RBPJ, RBPMS, RC3H1, RCOR2, REC8, REL, RELA, REPS2, REST, RFNG, RFX1, RFX3, RGCC, RGL2, RGL3, RGS10, RGS17, RGS6, RGS9, RHBDD1, RHBDF1, RHBDL1, RHCE, RHOF, RHPN2, RIC1, RICTOR, RIMKLA, RIN1, RINL, RIOK3, RIPK4, RLF, RLIM, RNASE1, RNASE4, RNASEL, RND3, RNF112, RNF122, RNF169, RNF19A, RNF19B, RNF213, RNF215, RNF217, RNF223, RNF24, RNF44, RNMT, RO60, RPL10, RPL28, RPS2, RRAD, RRAGD, RRAS, RREB1, RSBN1, RSF1, RSKR, RSPH3, RSRP1, RTN2, RUNDC3B, RUNX1, RUNX2, RXRB, RYBP, S100A10, S1PR2, SACK1B, SALL4, SAMD4A, SAMTOR, SAP30, SAT1, SATB1, SAV1, SAXO4, SBF2, SBNO1, SCAI, SCAPER, SCARB1, SCARF1, SCARF2, SCD, SCNN1A, SCNN1D, SDC4, SDCBP, SDHAF4, SDR16C5, SEC14L1, SEC14L2, SEC14L5, SEC16B, SEC24A, SEC24B, SEC24C, SEC24D, SEC31A, SEC31B, SEC61G, SEL1L, SEMA3B, SEMA4A, SEMA4B, SEMA4G, SEMA6A, SEMA7A, SENP7, SERGEF, SERINC1, SERINC3, SERPINA1, SERPINB1, SERPINB9, SERPINE1, SERPINF2, SERTAD1, SERTAD2, SERTAD3, SESN3, SETD5, SEZ6L2, SFXN3, SGK2, SGPP2, SGSM1, SGSM2, SGTB, SH2D3A, SH3BP4, SH3GL3, SH3KBP1, SH3PXD2A, SHANK1, SHB, SHOX2, SIAH2, SIDT2, SIPA1L3, SIRT2, SIX5, SKIC3, SLC10A7, SLC12A4, SLC12A6, SLC15A1, SLC16A3, SLC17A7, SLC17A9, SLC1A1, SLC1A3, SLC20A1, SLC22A17, SLC22A31, SLC23A3, SLC25A23, SLC25A27, SLC25A36, SLC25A37, SLC25A41, SLC25A42, SLC26A6, SLC27A1, SLC29A4, SLC2A1, SLC2A12, SLC2A13, SLC2A14, SLC2A3, SLC30A1, SLC33A1, SLC35A1, SLC35A3, SLC35E1, SLC35F3, SLC36A4, SLC38A2, SLC38A3, SLC39A10, SLC41A1, SLC45A1, SLC45A3, SLC4A5, SLC67A1, SLC6A6, SLC75A1, SLC9A5, SLC9A7, SLCO1B1, SLCO1B3, SLCO2A1, SLCO4A1, SLFN5, SLFNL1, SMAD3, SMAD9, SMAP1, SMAP2, SMIM14, SMS, SMYD3, SNAPC3, SNTB1, SNTB2, SNX14, SNX16, SNX30, SNX33, SOCS3, SOCS5, SOCS7, SORL1, SOWAHB, SOX13, SOX9, SP100, SP140L, SPACDR, SPAG4, SPAG9, SPATA20, SPATS2, SPEF2, SPICE1, SPINT1, SPNS2, SPOCD1, SPOPL, SPRY1, SPSB3, SPTSSB, SREBF2, SRGAP3, SRMS, SRPX, SRPX2, SSBP2, SSC5D, SSH1, ST3GAL1, STARD13, STARD4, STAT3, STAT5B, STC2, STEAP3, STK35, STK39, STOX2, STX1A, STXBP1, STXBP2, SULT4A1, SUN1, SUPT3H, SYBU, SYDE1, SYNE1, SYNE3, SYNGAP1, SYNJ2, SYT1, SYT12, SYT17, SYT8, SYTL1, SYTL2, SYTL3, SYVN1, TAB2, TAF7, TAGLN, TANC2, TBC1D10A, TBC1D12, TBC1D17, TBC1D22A, TBC1D25, TBC1D26, TBC1D32, TBC1D8, TBC1D8B, TBC1D9B, TBKBP1, TBL1XR1, TBX19, TBX6, TC2N, TCAF2, TCEA2, TCEA3, TCF7L1, TCP11L2, TEC, TEF, TENT4A, TENT5B, TEP1, TES, TESK2, TESMIN, TET1, TFAP2A, TFAP2C, TFE3, TFPI, TGFA, TGFB3, TGFBR2, TGFBR3, TGFBR3L, TGM1, TGM2, THAP9, THBS1, THBS3, THRB, THSD1, THSD4, TIAM2, TINAGL1, TINCR, TIPARP, TJP2, TJP3, TLE2, TLE3, TLE6, TLR6, TLR9, TMBIM1, TMC4, TMC6, TMC8, TMCC1, TMEM123, TMEM125, TMEM132B, TMEM144, TMEM145, TMEM158, TMEM178A, TMEM184A, TMEM225B, TMEM263, TMEM266, TMEM39A, TMEM40, TMEM41B, TMEM44, TMEM45A, TMEM59, TMEM61, TMEM63C, TMEM65, TMEM74B, TMEM87B, TMEM8B, TMEM91, TMF1, TMTC2, TMUB2, TNFAIP3, TNFAIP8, TNFRSF10B, TNFRSF10D, TNFRSF11A, TNFRSF25, TNIK, TNIP1, TNKS, TNRC6B, TNS2, TNXB, TOB1, TOM1L2, TOR1AIP2, TP53INP1, TP53INP2, TPD52, TPI1, TRADD, TRAF3IP2, TRAK1, TRIB2, TRIM2, TRIM4, TRIM46, TRIM5, TRIM52, TRIM8, TRIM9, TRIML2, TRIO, TRIP10, TRIQK, TRPC1, TRPM4, TRPT1, TSC1, TSC22D3, TSC22D4, TSPAN7, TTC17, TTC3, TTC9, TTC9C, TTLL13, TUBG2, TUFT1, TUG1, TULP3, TUT7, TZMP1, UACA, UAP1, UBALD2, UBC, UBN2, UBR5, UBXN6, UBXN7, UCN2, UFM1, UFSP2, UGCG, UGP2, ULK1, UNC13D, UNC5B, UNC5CL, UPB1, UPK1A, UPRT, USP28, USP35, USP37, USP49, UTRN, VAMP2, VAMP5, VAV1, VCL, VCPIP1, VEGFA, VEZF1, VGF, VGLL4, VKORC1, VPS13C, VPS13D, VPS37D, VSIR, VTCN1, VWA7, VWDE, WASF2, WASHC3, WBP2, WDFY1, WDR26, WDR27, WDR45B, WDR54, WDR59, WDTC1, WFDC10B, WFDC3, WHRN, WIPF2, WIPF3, WNK4, WNT10A, WNT16, WNT6, WNT7A, WNT7B, WSB1, WWC1, WWC2, WWTR1, XPNPEP1, XRN1, YEATS2, YJEFN3, YOD1, YPEL1, YPEL2, YPEL3, YPEL4, YPEL5, ZBTB1, ZBTB10, ZBTB18, ZBTB20, ZBTB21, ZBTB25, ZBTB3, ZBTB34, ZBTB4, ZBTB41, ZBTB43, ZBTB44, ZBTB5, ZC3H6, ZC3HAV1L, ZCCHC7, ZDBF2, ZDHHC11, ZDHHC9, ZFHX3, ZFP36, ZFP36L1, ZFP64, ZFP90, ZFYVE1, ZFYVE19, ZFYVE28, ZHX2, ZKSCAN8, ZMIZ1, ZMYM2, ZMYM3, ZNF12, ZNF121, ZNF134, ZNF143, ZNF160, ZNF165, ZNF185, ZNF217, ZNF224, ZNF25, ZNF264, ZNF266, ZNF274, ZNF292, ZNF333, ZNF341, ZNF350, ZNF395, ZNF426, ZNF438, ZNF460, ZNF462, ZNF467, ZNF484, ZNF511, ZNF516, ZNF548, ZNF550, ZNF558, ZNF581, ZNF585A, ZNF608, ZNF652, ZNF654, ZNF674, ZNF678, ZNF692, ZNF699, ZNF704, ZNF711, ZNF75D, ZNF772, ZNF791, ZNF805, ZNF808, ZNF821, ZNF827, ZNF84, ZNF862, ZSCAN20, ZSCAN30, ZSWIM4, ZSWIM5, ZSWIM6, ZXDA, ZXDB
